Paper: PMC13782035
Source: Rummagene, which extracts columns of genes from supplementary tables. Genes are given as human symbols even where the study used another organism, and not in the table's order.

Column: 415_2026_14245_MOESM1_ESM.docx-0-Gene
Genes (13): ANO5, DES, DNAJB6, DYSF, FLNC, GNE, LDB3, MATR3, MYH7, MYOT, PLIN4, RYR1, TTN
